Paper: PMC10722555
Gene lists read by software from the paper's tables and supplementary files (Rummagene). Names were converted to human gene symbols, whatever the organism studied; row order is not kept.

Column: Supplementary_Data1.xlsx-FR_gene_sets-Table_SI_A_total_of_259_genes_related_to_ferroptosis_sourced_from_FerrDb
Caption: data of 259 genes linked to ferroptosis were sourced from the FerrDb website (http://www.zhounan/org/ferrdb/; **Table SI**)  Supporting Data
Genes (240): CHMP6, CEBPG, MTOR, BACH1, TMBIM4, SLC38A1, JDP2, EIF2AK4, TP53, LPCAT3, GCLC, MAP3K5, NCOA4, HRAS, HNF4A, IL33, ANO6, ALOX15B, TP63, ELAVL1, NF2, CHAC1, AKR1C2, AGPAT3, GPX4, ZNF419, ATG5, IDH1, MUC1, SQSTM1, SLC2A6, FLT3, TLR4, ATP6V1G2, SESN2, PRKAA2, RIPK1, PCK2, PLIN2, ATG4D, SLC3A2, YY1AP1, PANX1, SRXN1, YWHAE, BRD4, EGFR, EGLN2, ATG16L1, STAT3, ALB, ZFP69B, SLC2A14, TXNRD1, ACSL4, TRIB3, HMGB1, HMOX1, MYB, GABPB1, ABCC1, SCP2, ULK1, PRDX6, SLC2A1, OXSR1, SLC2A8, ALOXE3, CDO1, MAP1LC3A, HSF1, NFS1, BID, VEGFA, PEBP1, NRAS, TGFBR1, HSD17B11, ISCU, ARRDC3, TXNIP, SIRT1, CXCL2, STMN1, ALOX12B, RELA, TUBE1, PTGS2, ALOX5, ALOX12, SOCS1, ACSL3, FH, WIPI2, NGB, GCH1, VDAC2, MTDH, FTL, TSC22D3, ASNS, ATF4, CISD1, EPAS1, AIFM2, SP1, DUOX1, DDIT3, MT1G, NFE2L2, MAPK14, CBS, HAVCR1, FANCD2, ZEB1, ZFP36, MT3, ULK2, ANGPTL7, ACO1, BMAL1, LURAP1L, PROM2, TNFAIP3, HIC1, TFRC, MIOX, IREB2, LONP1, DRD5, CD44, PML, VLDLR, KRAS, G6PD, HAMP, EIF2S1, RB1, NOX3, IL6, KEAP1, WIPI1, HSPB1, HSPA5, LPIN1, ATF3, DDIT4, PLIN4, MAPK1, XBP1, IFNG, CDKN1A, SAT1, MAFG, HIF1A, ENPP2, FBXW7, PIK3CA, AKR1C1, ATP5MC3, MAPK3, PHKG2, AKR1C3, HERPUD1, ATG13, RPL8, JUN, FADS2, STEAP3, DUSP1, PRDX1, ACSF2, TF, SLC7A11, SCD, SLC7A5, DRD4, ATG3, MAPK9, CARS1, SRC, TFR2, PRKAA1, GPX2, GABARAPL1, OTUB1, GDF15, RGS4, NNMT, SETD1B, RRM2, CA9, SLC40A1, ALOX15, SLC2A3, EMC2, CDKN2A, PSAT1, CS, NOX1, KLHL24, HBA1, DUOX2, UBC, CHMP5, DNAJB6, TFAP2C, SLC1A5, NOX4, NQO1, PGD, ACVR1B, AURKA, LAMP2, BAP1, CYBB, HELLS, FTMT, GPT2, ATM, ATG7, GABARAPL2, CAPG, MAPK8, NOS2, BNIP3, GLS2, BECN1, SLC2A12, CAV1, FTH1, NOX5, CISD2, NCF2, SNX4, GOT1, SLC1A4, SELENOS, HILPDA, DPP4
